Paper: PMC3618247
Gene lists read by software from the paper's tables and supplementary files (Rummagene). Names were converted to human gene symbols, whatever the organism studied; row order is not kept.

Column: 1472-6947-13-S1-S3-S1.PDF-0-Nearby_gene
Caption: The selected SNP combination from RF analysis contains **1**  Additional file 1Selected SNPs from the type 2 diabetes causal SNP combination  Click here for file
Genes (31): RNF2, RBFOX2, DSC3, ATIC, FXR1, CSRP1, RP9, MTA3, SH3BP5, HTR3B, MYO18B, NOD2, TNNI1, FRMD4A, EIF5A2, SOS1, TFB1M, MGAT4C, PCIF1, CD28, PPM1L, RGS1, CLIC5, DCC, ACTN1, HTR4, ACBD6, IQCH, CNNM1, BHMT, CDYL2

Column: 1472-6947-13-S1-S3-S1.PDF-1-VAV2
Caption: The selected SNP combination from RF analysis contains **1**  Additional file 1Selected SNPs from the type 2 diabetes causal SNP combination  Click here for file
Genes (28): NPAS3, MAP6, PRKCA, LRP1B, MTHFD1L, SPSB1, CTNNA3, CARHSP1, HDAC9, LTBP2, ARAP2, NDST4, MAML1, ATP8B1, EIF2B2, RBFOX1, SNTG1, POU6F2, CXADR, FTO, ANKRD6, NRG1, PDZRN4, SEMA5A, EMCN, DTNB, MYH11, RNF13

Column: 1472-6947-13-S1-S3-S1.PDF-2-TRAK1
Caption: The selected SNP combination from RF analysis contains **1**  Additional file 1Selected SNPs from the type 2 diabetes causal SNP combination  Click here for file
Genes (33): FLI1, TCF4, AGAP1, STAM2, PPM1L, MCC, ROPN1B, RHOJ, CSMD2, ABTB3, PCP4, SELPLG, KCND3, PLXNA2, IGSF10, PRLR, BAZ1A, RBMS1, SMAP1, MECOM, CREB5, ACSL1, UPP2, PLEKHG3, LRRK1, COL4A2, KCTD8, PKP1, COG5, CHRNA7, RGS5, MTMR2, KDM4C
